Paper: PMC9860081
Gene lists read by software from the paper's tables and supplementary files (Rummagene). Names were converted to human gene symbols, whatever the organism studied; row order is not kept.

Column: mmc2.xlsx-Table_S8-Supplemental_Table_8_Significantly_Differentially_Expressed_Genes_CBS_OE_vs_EV_Related_to_Figure_6
Caption: ∗∗p < 0.006, ∗∗∗p = 0.0004, ∗∗∗∗p < 0.00001. See also Figure S6 and **Table S8**  Table S8. Significantly differentially expressed genes in CBS OE versus EV, related to Figure 6
Genes (780): AMIGO3, ZNF19, FCRLA, RUMY4, RIMS2, DHFR, AUTS2, ADGRL1, MBLAC2, IFI27L1, PHACTR3, CLCF1, IGFBP3, ACOX2, BBS12, MAPK15, SLITRK6, MAP1B, LCP1, PGF, CDH5, EFEMP2, LY6K, SEZ6L2, TRIB3, TBX6, SH2B2, PTPRH, BEND3, CEMP1, BLACAT1, ABCG1, ANKRD65, HBEGF, SDC3, SH3BGRL3, MTSS1, ISL1, FUT3, SPOCD1, UTP15, MISP, POLR1G, RRAS, ARNT2, MICAL1, GPR132, PLA2G4B, ATP6V1G2, ADAMTS1, MPC1, FUOM, ANKEF1, TRAF1, KCTD11, SUSD6, NPIPA5, EFNA1, THAP2, SLC25A27, EGR3, NINL, GDPD1, VEGFA, DUSP1, PADI3, MAMDC4, TMEM8B, ATG16L2, IZUMO4, ZBTB24, CARD11, PROM2, GOLGA7B, N4BP3, IFIT2, BDKRB1, SLC7A2, BLNK, SH2D2A, DNAJB2, TENM2, BIK, PTGES, EGLN3, TTC9, ANKRD37, ABCC3, ZCCHC24, KRT6B, CALML3, NATD1, SYNPO, GRAMD2A, TUBB3, GPSM1, EVI2B, PFAS, BCL2A1, PTCHD4, H4C14, KANSL1, DCAF4, CCDC3, CAPRIN2, NDRG1, ITGB3, CYBRD1, DDIT3, SULT1A3, PLXNB3, RORA, GLB1L3, PDPN, CDK18, ANKRD22, KLF13, PFKFB4, CNFN, TSHZ2, TREM2, MAF, NGEF, NEIL1, URB2, VLDLR, H2BC12, TRIM16, LRP1, IGF2, PIK3IP1, FAM20C, KCND1, VAMP5, LAMB3, FOXRED2, SMOX, LYPD1, CYP4V2, RHBDL1, ROM1, POLD4, WDR3, GGT7, CARD16, HSF4, ZFPM1, CDK5R1, ODC1, SLC22A17, CDC25A, SERPINB4, NLGN2, SLC16A14, CCL20, ZNF280C, KRT14, CHGB, ICAM1, EMP3, CD68, SLC22A15, CHRNA1, NAV3, MSC, TSPYL2, ACSS1, COL7A1, DOK3, B3GNT4, TEKTIP1, GPBAR1, F5, COL8A1, TMEM97, NETO2, NOXA1, CBX2, CHAC1, NPBWR1, CAPN3, DUSP8, BIRC3, C1R, TMEM91, MPV17L2, ENC1, CTSD, LARP6, LAMC2, SNTB1, NDUFAF4, LINGO2, TXNRD1, CFAP20DC, KEL, CABYR, SMIM10L2A, DMTN, SEC31B, SERPINB13, HILPDA, LPAR5, ABCG2, DOC2A, TBC1D3L, GALNT10, AGR2, NNMT, PM20D2, NPNT, LCN2, NMNAT2, SLC5A6, S100A6, RHEBL1, VSTM2L, FAM111B, LRRC75B, CBLN3, IL1RN, TNFAIP3, PITPNM3, CDH4, BTG1, KBTBD8, ADGRF1, KANK3, TGM4, CTAGE15, SYNE4, GRN, REC8, KRT6C, BBC3, TRANK1, PLIN4, NUPR1, FST, HES4, RAET1G, HSD17B1, CYP4F11, SLC45A1, CADM4, SKP2, ASS1, RELB, VCAN, TMEM132A, REEP6, TRAPPC6A, CCNE2, ITGBL1, MNMIP1, MT1X, FAM131C, JUNB, ULBP1, SPRY3, BHLHE40, CELSR2, NEDD9, EPB41L3, LRRN1, ACKR3, PAPPA, ZSWIM4, ZBED6, TMC6, HSP90AA1, CFI, YBX2, TENT4A, RGPD8, SDCBP2, KRT16, SERPINA3, ADM, RTN2, RIDA, TGFB2, UCN2, TMTC1, S100A8, KIF21B, FOXL1, IGFBP6, CLCA4, CCNG2, TMEM158, DIS3L, LRRC37A, SERPINB1, KRT15, SLC2A3, ZNF471, PCBP4, AMT, PCDH1, CLSTN3, CYP2U1, PNO1, SPOCK3, KCNAB3, PIANP, DNAH5, LOXL3, ISG20, ANGPT4, CASKIN1, NFIL3, RNF122, TUBA1A, S100A4, GJB4, ID1, NUDT6, CP, AMY2B, TMPRSS4, WDR97, KCNMB4, GBP2, AIFM3, ORAI3, TMEM63C, YJEFN3, VILL, TP53INP1, CRABP2, CORO2B, DENND6B, ARHGAP30, RPL36A-HNRNPH2, LAT, HEATR5A, OAT, PPFIA3, C17orf107, LBH, ITPKC, CA11, TNFSF10, PCSK1, DNAH11, PNRC1, ANO9, ACP5, CRIP2, H1-0, PPARGC1B, CLDN15, FSTL3, ACADSB, NBPF10, SESN2, SLC26A2, CEACAM1, ADAMTSL5, ICAM5, XAF1, INKA2, PPIF, PCDHGB4, IDUA, BAIAP3, TSLP, TMEM92, CAVIN2, VGLL1, MACC1, PIP5KL1, PORCN, HSD17B2, IRF5, CCDC74A, GABARAP, TCAF2, ZGLP1, GEMIN5, MAST4, RGPD5, ARHGEF2, PPARD, SLC16A4, FBXO4, MMP13, TAGLN, DNA2, NCF2, L3MBTL1, BNIP3L, SLC29A4, FOXC1, TMEM44, SLC66A3, SHANK3, JDP2, BICDL1, CELSR3, H2AC19, NUTM2D, AQP3, KHK, RND2, EFNB3, DYRK1B, PCED1A, ADORA1, CLIC3, SDK2, CPT1A, MCEE, FNDC10, HES2, CPT1B, POTEJ, PLD6, LIAT1, MCOLN2, ATF3, GOLGA8A, SEMA4G, BMF, MALL, ARG2, TMEM79, TNNI1, CLDN4, AKR1C3, TSC22D3, PRXL2A, SOX6, ALDOC, ATOSB, CEACAM19, SYTL2, PRDM1, DDI2, RDH5, TM4SF19, ST6GALNAC2, ATP8B3, CCNA1, ADTRP, FAM171A2, CYP2J2, KLK7, GLRB, TXK, L3HYPDH, H1-10, SERPING1, PLEKHG3, IRF9, ASPHD1, KDM6B, NEURL1B, MMP28, NAP1L5, KLK10, GADD45B, RGMA, MMP10, SLC43A2, GAA, CYRIA, PALM2AKAP2, CATSPERQ, EGR1, GJB2, DNMT3A, TLL2, CTXN1, APLP1, EXD3, ZNF443, POC1B-GALNT4, IL33, PIGZ, PCDHB14, ZNF124, LXN, SPAG4, SOCS3, ALDH3B2, PRRT3, CROT, ADAM19, TGIF2-RAB5IF, CA9, BMP2, FN1, INSR, TBC1D3D, KRT80, EPN3, MAP1LC3B, SYT7, DFFB, OSBP2, FBXO41, IL11, C3, OSGIN1, MXI1, P4HA2, PLEKHG1, GP1BB, MTCP1, H2BC9, LAG3, BIVM-ERCC5, XDH, CPE, HOXB9, HSD11B1, FAM120C, GDF15, PRR5-ARHGAP8, KCNG1, TYMP, NALCN, ENO2, HSPA8, CD164L2, LTC4S, NEXN, HLA-F, ARHGEF37, DCHS1, DEPP1, SAMD9, VNN1, KCNAB1, MXD1, ISL2, GJA3, PCDHGB5, FAM47E-STBD1, AGBL2, THBS3, WNK4, NECTIN4, CCND2, STC2, BTBD19, PCDH9, AHNAK2, ID3, NOL6, TIPIN, MEF2C, KDM7A, SFXN2, SYNGR3, GDPD5, TENM1, BORCS8-MEF2B, WNT9A, PARM1, GPR155, PHF21A, PAQR5, FGF1, ZNF347, DHRS9, ABAT, CFAP58, CA12, TGM1, NOTCH3, PIK3CD, ANKRD2, DNM3, SACK1A, TMEM88, NRBP2, ECM1, ANG, SERTAD1, CDA, NPIPB4, MEIS3, GPR146, MT3, RAET1E, SERPINA1, DAPK2, TXNIP, MR1, INPP5J, TNNT1, SYNM, PPM1J, CCDC71L, MCTP1, KLF5, PPFIA4, TRIM36, GPR153, STAG3, IL32, SEMA6C, IFFO1, SERPINE1, RASL11A, IFIT1, UCHL1, DQX1, HEPHL1, UTP20, C1QL1, ZNF117, CFAP96, CNKSR3, PYROXD2, ANO7, TNFRSF6B, FLG, SLPI, ERRFI1, RASSF4, KLK8, PSORS1C1, OBSCN, PADI1, PRSS23, CYTH4, ZNF704, KLK5, GSTM3, MYRF, SPTBN5, TIMP1, NLRC5, SLC8A1, NPIPA3, COL1A1, C2orf72, VWA7, MCF2L2, SERPIND1, CGB7, FZD5, GIPR, BDH1, ALS2CL, BHLHE41, FDXACB1, SPRR1B, PRUNE2, SP140, C14orf132, SEMA7A, LMTK1, GSDMB, ZSCAN18, SH3BP2, PEDS1-UBE2V1, GALNT7, FGF11, HES1, SPATA13, SH3TC1, ARSI, MRC2, ANGPTL4, ADM2, ATP2C2, UBAP1L, FZD4, DKK1, INHBA, CAMK1D, RRAGD, TENT5B, SORBS2, METTL25, SEMA4B, GTPBP2, SERPINB3, FBXO39, CDH6, FOS, PCSK1N, KIFC2, BICDL2, WHRN, PPP1R16A, PMEPA1, PCED1B, SUGCT, SMOC1, ZC3H6, FAXDC2, DMC1, PTPRS, WFDC3, TTLL3, ADAMTSL4, ARHGDIB, TLE2, DNAJB5, AADAC, FOXF2, MMRN2, TMEM45A, GALNT12, PAPLN, MDP1, ADSS1, KLF4, BARX2, NPIPA8, TMC4, ITPRIP, PRSS3, GPR37, YPEL3, HR, PRH1, LPIN3, G0S2, NR1D1, ARL10, VIPR1, SIRPB2, ANO4, SHISA4, EOMES, CBS, TRPV1, DOCK4, STC1, SLIT2, BDKRB2, FNDC4, S100P, UPK3BL1, ARID3B, TREM1, CEMIP, FBXL16, COBL, CDCA7, CPVL, COL18A1, ETV1, NIPAL4, STRA6, INPP5D, ADAMTS12, SV2A, GPR137B, KCNK2, SYT16, KRT17, TLR4, TMEM61, NUTM2A, FAM229A, SLC1A3, GAL3ST4, B3GALT4, HSPB1, PLA2G4D, S100A16, NFASC, CYP4X1, TGFB1, MOK, DRC11, ANKRD1, GAB2, GCAT, SAPCD1, ITGA5, ELF3

Column: mmc2.xlsx-Table_S8-Unnamed_5
Caption: ∗∗p < 0.006, ∗∗∗p = 0.0004, ∗∗∗∗p < 0.00001. See also Figure S6 and **Table S8**  Table S8. Significantly differentially expressed genes in CBS OE versus EV, related to Figure 6
Genes (778): MICAL1, ITGB3, PLEKHG1, S100A6, HSPA8, CA11, SACK1A, MT1X, PDPN, INHBA, PLD6, EGR1, TENT5B, HBEGF, NRBP2, KCNAB1, ISG20, CATSPERQ, SDK2, TRPV1, PAPLN, IL32, C2orf72, PALM2AKAP2, DKK1, DNM3, FBXO39, ICAM1, ADAMTS1, REC8, GALNT10, KRT80, ANGPTL4, ANKRD37, SERPINB4, FDXACB1, PCDHGB4, ANO9, SERPINB1, CRIP2, KCTD11, CROT, TMEM88, CDH4, BBC3, TXK, HSF4, ADM2, TXNIP, LAT, ABAT, SERPIND1, HILPDA, GGT7, ZSWIM4, BHLHE41, RORA, FBXL16, GOLGA7B, NOTCH3, VCAN, DEPP1, PITPNM3, MMP13, PCDHB14, DMTN, PPARGC1B, SLC1A3, CCNE2, C1R, FAM171A2, PRRT3, NR1D1, ODC1, F5, L3HYPDH, NDUFAF4, GAA, KANK3, SFXN2, ITPRIP, TGFB2, CCNG2, SV2A, STAG3, CARD11, TMEM63C, IFFO1, DNAH5, NINL, DCAF4, TMC6, C3, FOXF2, LBH, TSPYL2, PLA2G4D, SLPI, ICAM5, DHRS9, CPE, NETO2, KCNAB3, SLC29A4, IL11, SLC16A4, ACADSB, POTEJ, MAST4, NMNAT2, S100A4, COBL, SLC2A3, C14orf132, CHAC1, CA12, PRUNE2, CDH5, TXNRD1, SHANK3, SDC3, SERPINB3, RHBDL1, MCTP1, INSR, NPIPA8, ANKEF1, CGB7, SNTB1, SAMD9, TNNI1, ZNF19, SEMA6C, TENM2, IL1RN, STC1, TTLL3, HSD11B1, SERTAD1, NATD1, GOLGA8A, REEP6, IL33, GPR146, OBSCN, XDH, ZNF443, GPSM1, SPAG4, SH2D2A, TAGLN, PEDS1-UBE2V1, BNIP3L, SESN2, CLIC3, SIRPB2, RASSF4, PHF21A, STC2, NIPAL4, SYNM, LXN, KLF5, LCN2, DDI2, GJB4, NUPR1, EVI2B, NALCN, KRT17, DNMT3A, PRSS3, NPNT, SKP2, PPIF, FOS, SYTL2, GAL3ST4, PRR5-ARHGAP8, TENM1, CDA, TSLP, TGM4, SEZ6L2, NNMT, PRSS23, C17orf107, DDIT3, ANKRD65, NLRC5, YPEL3, CDC25A, RAET1G, LOXL3, GDF15, ADM, BLACAT1, SEMA7A, PPARD, CA9, KLK7, IGFBP3, CTAGE15, HSD17B1, TRIM36, DRC11, GPR155, VILL, ENC1, H1-0, MAP1LC3B, EFNB3, GADD45B, VLDLR, PIK3IP1, CTSD, KLF13, LAG3, IGFBP6, YBX2, LARP6, RND2, ZNF704, AGBL2, INPP5D, ENO2, PLIN4, HLA-F, CCNA1, GLB1L3, NFIL3, RUMY4, PROM2, SEC31B, S100P, DOCK4, BIRC3, ADAMTSL5, CCDC3, NPIPB4, ABCG2, HSD17B2, THAP2, ZFPM1, TMEM61, PADI1, PRH1, IFIT2, BAIAP3, RGPD8, MCOLN2, CP, AADAC, SLC45A1, ASPHD1, KRT15, GJB2, FAM131C, TSHZ2, RHEBL1, IFI27L1, LRRC75B, ARHGDIB, PAQR5, CBS, BDH1, MT3, WHRN, MAP1B, FAM120C, TSC22D3, AIFM3, APLP1, TNFAIP3, CD68, ATP8B3, ECM1, CLCA4, CAPRIN2, SUSD6, CYRIA, ANKRD1, ALDOC, FUT3, RTN2, NCF2, DFFB, NEDD9, ULBP1, ITPKC, MALL, ADGRL1, PTPRS, SORBS2, ADSS1, LRRC37A, CNFN, NPIPA5, PGF, CFAP20DC, TRAPPC6A, TMTC1, LRRN1, BIK, CYTH4, SPTBN5, EFNA1, KDM6B, CBX2, SLC22A17, P4HA2, BLNK, GEMIN5, SERPINB13, MCEE, ZNF471, RRAS, POLR1G, NECTIN4, SH2B2, EPN3, STRA6, TP53INP1, ID1, SH3BGRL3, MR1, LPIN3, CASKIN1, ATF3, GTPBP2, DNAH11, HES1, CAVIN2, ANG, BMP2, ITGBL1, TMEM91, BICDL2, TRAF1, NEIL1, SP140, MEIS3, HEATR5A, FOXRED2, FOXL1, TIMP1, ZNF347, HES2, B3GNT4, SLC16A14, ACOX2, SAPCD1, CFAP96, GPR153, ARHGEF37, MACC1, CYP4F11, SLC5A6, IRF9, METTL25, ZSCAN18, MISP, PCBP4, DUSP1, CADM4, TMEM79, CELSR2, PORCN, CYP2U1, L3MBTL1, IDUA, LAMC2, CLDN15, KCND1, LPAR5, YJEFN3, LMTK1, SLC8A1, HSP90AA1, NOL6, CDH6, DOK3, ARNT2, ADTRP, NFASC, PIGZ, TTC9, VWA7, SEPTIN5, PTPRH, TMPRSS4, TEKTIP1, CFI, MNMIP1, CDCA7, HES4, CALML3, ADAM19, PPP1R16A, CFAP58, CEACAM19, TCAF2, B3GALT4, CNKSR3, PPM1J, WDR97, CRABP2, TGFB1, TGM1, ABCC3, TLL2, ARL10, AKR1C3, VEGFA, PTGES, ST6GALNAC2, TNFSF10, CHGB, FN1, CDK5R1, CPT1A, ELF3, DNAJB2, BBS12, ROM1, FNDC4, TNFRSF6B, SPATA13, TLR4, LCP1, NUTM2A, LYPD1, PNO1, ACP5, HEPHL1, GAB2, DENND6B, FZD4, NAV3, ZCCHC24, NDRG1, GJA3, CABYR, PCSK1N, PCDHGB5, ID3, WNT9A, NBPF10, ADGRF1, CYP2J2, SPRR1B, PCED1B, MAPK15, PTCHD4, GRAMD2A, SPOCK3, PCDH1, PIANP, MOK, POLD4, BHLHE40, PARM1, MMRN2, TREM2, DOC2A, BDKRB1, AMT, KBTBD8, PFAS, MAF, GCAT, ADAMTSL4, ASS1, NEXN, NEURL1B, ZGLP1, H1-10, H4C14, MPV17L2, FOXC1, CEMIP, TMEM132A, CLSTN3, CLDN4, ISL1, PLXNB3, PCSK1, AMY2B, CELSR3, CCL20, FUOM, PRXL2A, DAPK2, ACSS1, BEND3, COL1A1, SH3BP2, KIFC2, CD164L2, GSDMB, ZNF124, LRP1, PAPPA, ARSI, SH3TC1, NOXA1, KRT6C, SERPING1, AUTS2, TRANK1, TBC1D3D, ACKR3, JUNB, MXI1, AGR2, S100A16, SPOCD1, TNNT1, OSBP2, TMEM45A, TMEM92, MSC, KEL, NUDT6, BICDL1, FGF1, CYBRD1, NPIPA3, TBC1D3L, RELB, LOC102724560, S100A8, GPR137B, GPR37, SYNPO, SYT16, ERRFI1, FAM111B, MARCHF4, MAMDC4, BTBD19, FNDC10, VSTM2L, MYRF, ABCG1, ARHGEF2, NAP1L5, RGPD5, MTCP1, GPR132, ZBED6, ATOSB, GSTM3, EFEMP2, C1QL1, CAMK1D, FLG, BDKRB2, CCDC74A, TUBA1A, ETV1, OAT, ARID3B, FAXDC2, FAM229A, SUGCT, DNA2, VGLL1, CLCF1, FST, SMOX, KANSL1, HSPB1, PPFIA4, DIS3L, RIDA, GDPD5, GDPD1, KCNK2, SOCS3, TRIM16, RIMS2, CTXN1, ATG16L2, SYNE4, OSGIN1, TMC4, CORO2B, MPC1, GP1BB, WNK4, ARHGAP30, THBS3, EGLN3, UBAP1L, MEF2C, SLITRK6, GLRB, FBXO4, KLK5, CAPN3, HOXB9, GPBAR1, TBX6, KRT6B, TMEM158, SERPINA3, MXD1, SMIM10L2A, CEMP1, IFIT1, PCDH9, RPL36A-HNRNPH2, VNN1, MTARC1, LINGO2, AQP3, CEACAM1, ANO4, COL8A1, CPT1B, MRC2, PLA2G4B, TMEM44, PFKFB4, GIPR, FSTL3, CYP4X1, BTG1, EXD3, ALS2CL, SERPINA1, KHK, KLF4, PIK3CD, CCND2, KDM7A, PYROXD2, ANKRD22, DNAJB5, SYNGR3, SEMA4B, UTP15, DYRK1B, PHACTR3, SLC7A2, LIAT1, MMP28, N4BP3, URB2, DMC1, HR, PSORS1C1, MMP10, LTC4S, GABARAP, SOX6, UPK3BL1, KLK10, RASL11A, TUBB3, ANGPT4, TYMP, ADORA1, ALDH3B2, CBLN3, PM20D2, ANO7, PADI3, SDCBP2, SPRY3, TRIB3, COL7A1, KLK8, VAMP5, SULT1A3, BARX2, SHISA4, CDK18, KCNG1, ORAI3, XAF1, SLC26A2, G0S2, FBXO41, SEMA4G, PPFIA3, DQX1, RGMA, ISL2, FGF11, VIPR1, SLC25A27, PMEPA1, LY6K, MDP1, DUSP8, H2BC9, RNF122, ATP6V1G2, FAM20C, GRN, FAM47E-STBD1, TMEM8B, EOMES, SYT7, GBP2, SLC43A2, BIVM-ERCC5, CARD16, CPVL, CHRNA1, FZD5, TM4SF19, IZUMO4, PIP5KL1, BCL2A1, INKA2, SLC66A3, POC1B-GALNT4, COL18A1, PCED1A, ZBTB24, AHNAK2, ADAMTS12, RAET1E, SLC22A15, DCHS1, PRDM1, WDR3, KIF21B, GALNT12, IRF5, KRT14, BMF, NLGN2, ANKRD2, ATP2C2, MCF2L2, UTP20, RRAGD, ITGA5, ARG2, KCNMB4, UCN2, WFDC3, NGEF, NUTM2D, EGR3, TLE2, TREM1, ZNF280C, CCDC71L, SMOC1, MBLAC2, INPP5J, FCRLA, ZC3H6, EMP3, LAMB3, SLIT2, TGIF2-RAB5IF, PNRC1, EPB41L3, IGF2, TMEM97, JDP2, MTSS1, KRT16, PLEKHG3, CYP4V2, RDH5, AMIGO3, UCHL1, TIPIN, GALNT7, H2BC12, SERPINE1
